Gene lists read by software from the paper's tables and supplementary files (Rummagene). Names were converted to human gene symbols, whatever the organism studied; row order is not kept.

Genes (547): ABCB10 ABCC5 ABCC8 ABHD6 ABO ACE ADAMTSL3 ADCY5 ADRA2A ADRB1 AKAIN1 AKAP6 AKTIP AMZ1 ANKRD28 ANKRD55 AOAH AOC1 AOPEP AP3S2 APIP APOE ARAP1 ARHGAP39 ARID5B ARPP21 ART3 ARVCF ASAH1 ASCL2 ASTN2 ATP2A1 ATP8B2 ATXN7 AUTS2 AXIN1 AZIN1 BAHD1 BANP BBIP1 BCL2 BDNF BEND3 BEND7 BIN3 BMAL1 BMPR2 BPTF BRAF BRD3OS BTRC C12orf43 C1GALT1 C1QTNF4 C2CD4A C4orf33 CALCR CAMK1D CAMK2B CAMK2G CBX1 CCDC88B CCDC92 CCDC9B CCM2 CCND1 CCSER1 CD276 CDC123 CDC14C CDH7 CDKAL1 CDKL2 CDKN1B CEBPB CENPW CEP120 CEP68 CGGBP1 CHD1L CHD4 CHD9 CHMP4B CLEC14A CMIP CNTN2 CNTNAP2 COL27A1 CPNE4 CRB2 CRHR2 CRTC1 CRY2 CRYBA1 CSF1 CTBP1 CTRB1 CTTNBP2 CUL1 CYRIA CYTH1 DCAF12 DCUN1D4 DDC DEPDC5 DEUP1 DGKB DGKD DGKG DMRT2 DMRTA1 DNAH7 DTNB EBF1 EBF2 ECT2L EFR3A EGFL7 EIF2S2 ELAVL2 ELP3 EML2 EML6 EMSY ENO3 EP400 EPB41L4B EPC2 EPO ERBB4 ERLIN1 ESRP1 ETAA1 ETS1 ETV1 ETV5 EYA1 FADS1 FAF1 FAIM2 FAM13A FAM185A FAM227B FAM234A FAM241B FBRSL1 FGFR1 FGFR3 FIBCD1 FOCAD FOXK1 FOXN3 FRAT2 FTO FXYD2 GABPB2 GAD2 GALNT10 GALNT3 GBA2 GCDH GCK GCKR GDF6 GINS2 GIP GLI2 GLIS3 GLP1R GLP2R GLRA1 GNPDA2 GP2 GPR26 GPSM1 GRB10 GRB14 GRID1 GRM8 GRP GSAP GTF2I GUCY1B1 HAUS6 HDAC9 HEATR5B HERC2 HHEX HHIP HIVEP2 HMCES HMG20A HMGA2 HMGB1 HNF1B HNF4A HOXC4 HPSE2 HSD17B1 HSD17B12 HSF1 HSPA12A ID4 IFT52 IFT80 IGF1R IGF2BP2 IKZF2 IL34 INKA2 INSR IPO9 IRS2 IRX3 ITGA1 ITPR2 JADE2 JARID2 JAZF1 JMY KBTBD6 KCNB2 KCNH7 KCNK16 KCNQ1 KCNU1 KCTD8 KDM2B KDM3A KDM4B KDM5A KIF5A KIF6 KL KLF14 KLHL42 KSR2 L3MBTL2 LAMA1 LAMC1 LARP1B LARP4 LCORL LDHB LDLRAD4 LEPR LIG4 LIN7A LINGO2 LIPC LMF1 LPL LRFN2 LRMDA LRP12 LRRC74A LTBP3 MACF1 MAD1L1 MAFF MAGI2 MAML2 MAML3 MAN1A2 MAP2K7 MAP3K1 MARK3 MARVELD3 MBNL1 MC4R MDGA2 MDM4 MED23 MED27 MEOX2 METTL15 MGAT1 MLLT3 MLN MNAT1 MNMIP1 MOB1B MOB2 MPG MPPED2 MRPS30 MSRA MTOR MTRFR MYCN MYEOV MYO16 MYO19 MYO5C NDUFAF6 NDUFS4 NECTIN2 NEGR1 NELL1 NEUROD2 NEUROG3 NF1 NFAT5 NFATC2 NFIB NFIX NHSL1 NHSL3 NKX2-2 NKX6-1 NKX6-3 NLGN1 NME9 NOL4 NOS1 NOTCH2 NPC2 NR5A2 NSD1 NSUN3 NT5C1B-RDH14 NUAK1 NUDT21 NUS1 ONECUT1 OPRM1 OR5B17 PARD3B PARP11 PCBD1 PCBD2 PCDH17 PCDH18 PCDH9 PCGF3 PCNT PCSK1 PDE3A PDE8B PDGFC PDILT PDXDC1 PDZRN4 PELO PEPD PGM1 PHF13 PHF2 PIGC PIK3R1 PIK3R3 PIM3 PITPNC1 PKHD1 PKLR PLEKHA1 PLEKHM2 PLEKHM3 PLK2 PLXNA4 PLXND1 PM20D1 PML PNKD PNPLA3 POLK POLR1D PPARG PPIP5K1 PPP2R2A PPP3CA PPP4R3A PRC1 PRDM5 PRICKLE1 PRIM1 PRKD1 PROX1 PSAT1 PSMA3 PTCH1 PTGFRN PTP4A1 PTPN9 PTPRD PURG PXMP4 QKI RAI1 RANBP17 RASA1 RASEF RASGRP1 RBM19 RBM6 RBMS1 RELN REV3L RFT1 RFX3 RGMA RGS17 RMC1 RNF6 ROBO2 RORA RPL13 RPS10-NUDT3 RPS6KC1 RPTOR RREB1 RSPO3 SATB1 SBF2 SCD5 SCN2A SEC16B SEC23IP SEPTIN9 SETD5 SGCZ SGIP1 SH3YL1 SHBG SHQ1 SHROOM3 SIDT1 SIX3 SLC12A8 SLC16A11 SLC1A2 SLC22A3 SLC2A2 SLC30A10 SLC30A8 SLC38A9 SLC39A11 SLC7A5 SLC7A7 SLC9B1 SLCO4A1 SLIT2 SLX4 SMAD3 SOAT1 SORBS2 SPHKAP SPRED2 SPRY2 SRGAP2 SSR1 ST6GAL1 STAG1 STAU2 STEAP2 STK11 STK31 STK35 STXBP6 SUGCT SUPT3H SV2B SYT10 TAFA2 TBC1D16 TBCE TCEA2 TCF12 TCF3 TCF4 TCF7L2 TENT5C TET1 TET2 TEX29 TFAP2B TFRC TLE1 TLE4 TM4SF4 TM6SF2 TMEM106B TMEM154 TMEM161B TMEM18 TMEM87B TNFAIP6 TNRC6B TOM1 TPCN2 TRAF3 TRANK1 TRHR TRIB1 TRIM63 TRIM66 TRPS1 TRPV5 TSEN15 TSHZ2 TSHZ3 TSKU TSPAN8 TTN UBE2E2 UBE2E3 UBE2O UBE3C UGT1A3 UNC5C UNC5CL UNC5D USP3 USP48 VEGFA VGLL3 VPS11 VPS53 VPS9D1 WBP1L WDR11 WDR7 WFS1 WNT7B WNT8A WSCD2 XRRA1 YTHDF2 ZBTB20 ZBTB26 ZBTB38 ZBTB46 ZC3H11D ZC3H4 ZEB2 ZFHX3 ZFP64 ZFPM1 ZFYVE27 ZMIZ1 ZNF10 ZNF236 ZNF641 ZNF703 ZNF799 ZNRF3 ZZEF1
Column: media-1.xlsx-S2-Unnamed_4
Caption: expanded our set of input T2D GWAS to include those participants with non-European ancestry (**Supplementary Table 1**)

Genes (545): ABCB10 ABCC5 ABCC8 ABHD6 ABO ACE ADAMTSL3 ADCY5 ADRA2A ADRB1 AKAIN1 AKAP6 AKTIP AMZ1 ANKRD28 ANKRD55 AOAH AOC1 AOPEP AP3S2 APIP APOE ARHGAP39 ARID5B ARL15 ARPP21 ART3 ARVCF ASAH1 ASCL2 ASTN2 ATP2A1 ATP8B2 ATXN7 AUTS2 AXIN1 AZIN1 BAHD1 BANP BBIP1 BCL2 BDNF BEND3 BEND7 BIN3 BMAL1 BMPR2 BPTF BRAF BRD3OS BTRC C12orf43 C1GALT1 C1QTNF4 C2CD4A C4orf33 CALCR CAMK1D CAMK2B CAMK2G CBX1 CCDC88B CCDC92 CCDC9B CCM2 CCND1 CCSER1 CD276 CDC123 CDC14C CDH7 CDKAL1 CDKL2 CDKN1B CEBPB CENPW CEP120 CEP68 CGGBP1 CHD1L CHD4 CHD9 CHMP4B CLEC14A CMIP CNTN2 CNTNAP2 COL27A1 CPNE4 CRB2 CRHR2 CRTC1 CRY2 CRYBA1 CSF1 CTBP1 CTRB1 CTTNBP2 CUL1 CYRIA CYTH1 DCAF12 DCUN1D4 DDC DEPDC5 DEUP1 DGKB DGKD DGKG DMRT2 DMRTA1 DNAH7 DTNB EBF1 EBF2 ECT2L EFR3A EGFL7 EIF2S2 ELAVL2 ELP3 EML2 EML6 EMSY ENO3 EP400 EPB41L4B EPC2 EPO ERBB4 ERLIN1 ESRP1 ETAA1 ETS1 ETV1 ETV5 EYA1 FADS1 FAF1 FAIM2 FAM13A FAM185A FAM227B FAM234A FAM241B FBRSL1 FGFR1 FGFR3 FIBCD1 FOCAD FOXK1 FOXN3 FRAT2 FTO FXYD2 GABPB2 GAD2 GALNT10 GALNT3 GBA2 GCDH GCK GCKR GDF6 GINS2 GIP GLI2 GLIS3 GLP1R GLP2R GLRA1 GNPDA2 GP2 GPR26 GPSM1 GRB10 GRID1 GRM8 GRP GSAP GTF2I GUCY1B1 HAUS6 HDAC9 HEATR5B HERC2 HHEX HHIP HIVEP2 HMCES HMG20A HMGA2 HMGB1 HNF1B HNF4A HOXC4 HPSE2 HSD17B1 HSD17B12 HSF1 HSPA12A ID4 IFT52 IFT80 IGF1R IGF2BP2 IKZF2 IL34 INKA2 INSR IPO9 IRS2 IRX3 ITGA1 ITPR2 JADE2 JARID2 JAZF1 JMY KBTBD6 KCNB2 KCNH7 KCNK16 KCNQ1 KCNU1 KCTD8 KDM2B KDM3A KDM4B KDM5A KIF5A KIF6 KL KLF14 KLHL42 KSR2 L3MBTL2 LAMA1 LAMC1 LARP1B LARP4 LCORL LDHB LDLRAD4 LEPR LIG4 LIN7A LINGO2 LIPC LMF1 LPL LRFN2 LRMDA LRP12 LRRC74A LTBP3 MACF1 MAD1L1 MAFF MAGI2 MAML2 MAML3 MAN1A2 MAP2K7 MAP3K1 MARK3 MARVELD3 MBNL1 MC4R MDGA2 MDM4 MED23 MED27 MEOX2 METTL15 MGAT1 MLLT3 MLN MNAT1 MNMIP1 MOB1B MOB2 MPG MPPED2 MRPS30 MSRA MTOR MTRFR MYCN MYEOV MYO16 MYO19 MYO5C NDUFAF6 NDUFS4 NECTIN2 NEGR1 NELL1 NEUROD2 NEUROG3 NF1 NFAT5 NFATC2 NFIB NFIX NHSL1 NHSL3 NKX2-2 NKX6-1 NKX6-3 NLGN1 NME9 NOL4 NOS1 NOTCH2 NPC2 NR5A2 NSD1 NSUN3 NT5C1B-RDH14 NUAK1 NUDT21 NUS1 ONECUT1 OPRM1 OR5B17 PARD3B PARP11 PCBD1 PCBD2 PCDH17 PCDH18 PCDH9 PCGF3 PCNT PCSK1 PDE3A PDE8B PDGFC PDILT PDXDC1 PDZRN4 PELO PEPD PGM1 PHF13 PHF2 PIGC PIK3R1 PIK3R3 PIM3 PITPNC1 PKHD1 PKLR PLEKHA1 PLEKHM2 PLEKHM3 PLK2 PLXNA4 PLXND1 PM20D1 PML PNKD PNPLA3 POLR1D PPARG PPIP5K1 PPP2R2A PPP3CA PPP4R3A PRC1 PRDM5 PRICKLE1 PRIM1 PRKD1 PROX1 PSAT1 PSMA3 PTCH1 PTGFRN PTP4A1 PTPN9 PTPRD PURG PXMP4 QKI RAI1 RANBP17 RASA1 RASEF RASGRP1 RBM19 RBM6 RBMS1 RELN REV3L RFT1 RFX3 RGMA RGS17 RMC1 RNF6 ROBO2 RORA RPL13 RPS10-NUDT3 RPS6KC1 RPTOR RREB1 RSPO3 SATB1 SBF2 SCD5 SCN2A SEC16B SEC23IP SEPTIN9 SETD5 SGCZ SGIP1 SH3YL1 SHBG SHQ1 SHROOM3 SIDT1 SIX3 SLC12A8 SLC16A11 SLC1A2 SLC22A3 SLC2A2 SLC30A10 SLC30A8 SLC38A9 SLC39A11 SLC7A5 SLC7A7 SLC9B1 SLCO4A1 SLIT2 SLX4 SMAD3 SOAT1 SORBS2 SPHKAP SPRED2 SPRY2 SRGAP2 SSR1 ST6GAL1 STAG1 STAU2 STEAP2 STK11 STK31 STK35 STXBP6 SUGCT SUPT3H SV2B SYT10 TAFA2 TBC1D16 TBCE TCEA2 TCF12 TCF3 TCF4 TCF7L2 TENT5C TET1 TET2 TEX29 TFAP2B TFRC TLE1 TLE4 TM4SF4 TM6SF2 TMEM106B TMEM154 TMEM161B TMEM18 TMEM87B TNFAIP6 TNRC6B TOM1 TPCN2 TRAF3 TRANK1 TRHR TRIB1 TRIM63 TRIM66 TRPS1 TRPV5 TSEN15 TSHZ2 TSHZ3 TSKU TSPAN8 TTN UBE2E2 UBE2E3 UBE2O UBE3C UGT1A3 UNC5C UNC5CL UNC5D USP3 USP48 VEGFA VGLL3 VPS11 VPS53 VPS9D1 WBP1L WDR11 WDR7 WFS1 WNT7B WNT8A WSCD2 XRRA1 YTHDF2 ZBTB20 ZBTB26 ZBTB38 ZBTB46 ZC3H11D ZC3H4 ZEB2 ZFHX3 ZFP64 ZFPM1 ZFYVE27 ZMIZ1 ZNF10 ZNF236 ZNF641 ZNF703 ZNF799 ZNRF3 ZZEF1
Column: media-1.xlsx-S4-Unnamed_2
Caption: expanded our set of input T2D GWAS to include those participants with non-European ancestry (**Supplementary Table 1**)

Genes (492): ABCB10 ABCC5 ABO ACE ACSL1 ACVR1C ADCY5 ADRA2A AFF3 AGBL2 AKAP6 AKTIP ALKAL2 AMZ1 ANGPTL4 ANK1 ANKDD1B ANKH ANKRD28 ANKRD55 AOC1 AOPEP AP1B1 AP3S2 APOE AQP10 ARAP1 ARHGAP19 ARHGAP39 ARID4A ARL15 ARPP21 ASCL2 ATP1B2 ATP2A3 ATXN7 AUTS2 B4GALNT2 BAK1 BANP BCAR1 BCL11A BCL2 BCL2L11 BEND3 BEND7 BHLHE41 BHMT BMF BMPR2 BNIPL BOP1 BPTF BRD3OS C12orf43 C1GALT1 C2CD4A CABP1 CACNA2D3 CAMK2B CAMK2G CBFA2T2 CCAR2 CCDC12 CCND1 CCND2 CCSER1 CDC123 CDC14C CDKAL1 CDKL2 CDKN1B CDKN1C CDKN2C CEBPB CENPW CEP68 CFAP69 CHD4 CHMP4B CLEC14A CMIP CNTN2 COA1 COBL COBLL1 COL27A1 CPEB3 CPNE4 CPQ CRB2 CRHR2 CRTC1 CRY2 CRYBA1 CSMD1 CSRNP3 CTRB2 CTTNBP2 CYB5D2 CYRIA CYTH1 CYTIP DBR1 DCAF12 DCAF5 DCAF7 DDC DEFB113 DENND1A DEUP1 DGKB DGKD DMRT2 DNAH10 DNM3 DNMT3A DTNB E2F3 EBF1 EBF2 EGR1 ELAVL2 EML2 EMSY ENPP3 EP300 EP400 EPB41L4B EPHA3 EPO ERBB4 ERLIN1 ERN1 ESRP1 ETAA1 ETS1 ETV1 EYA2 FADS1 FAIM2 FAM110D FAM13A FAM221A FAM234A FAM241B FARSA FBRSL1 FBXL13 FCHSD2 FGFR3 FOCAD FOXK1 FOXP1 FSD2 FST FTO GCK GCKR GINS2 GIP GIPR GLIS3 GLP1R GLP2R GMEB1 GNAS GNG4 GNPDA2 GP1BA GPSM1 GRID1 GRP GTF2I HAAO HAUS6 HDAC9 HERC1 HHEX HHIP HIVEP2 HK1 HMG20A HMGA2 HMGB1 HNF1A HNF1B HNF4A HORMAD2 HSD17B12 HTT ID4 IDE IFT80 IGF2 IGF2BP1 IGF2BP2 IGF2BP3 IKZF2 IL17REL INKA2 INS-IGF2 INSR IRS2 ITGA1 ITPR2 JADE2 JARID2 JAZF1 JPH2 KBTBD6 KCNH2 KCNJ11 KCNK17 KCNQ1 KDF1 KDM2B KIF11 KIF3C KL KLF14 KLHL42 KSR2 LAMA1 LCORL LDHB LDLRAD4 LEPR LIG4 LINGO2 LMF1 LPL LRFN2 LRMDA LRP12 LRRC74A LTK MACF1 MACIR MAD1L1 MAEA MAFF MAML3 MAN1A2 MAP2K7 MAP3K1 MAP3K13 MARK3 MAST1 MBNL1 MC4R MDGA2 MEOX2 MERTK METTL15 MIER3 MLLT3 MOB2 MRPS30 MSRA MTAP MTNR1B MTOR MYBL2 MYC MYEOV MYO16 MYO5C NAGLU NAPEPLD NAV1 NDUFS5 NECTIN2 NEGR1 NEUROD2 NEUROG3 NF1 NFE2L1 NKX2-2 NKX6-1 NKX6-3 NLGN1 NME9 NMI NOTCH2 NPC2 NRXN3 NT5C1B-RDH14 NUP160 NUP54 NUS1 OASL OCIAD2 ONECUT1 OPRL1 ORAI2 OSBPL5 P2RX4 P2RY1 P2RY2 PANX2 PARP11 PARP8 PATJ PCBD1 PCDH17 PCDH18 PCGF3 PCNT PDCD4 PDGFC PDHX PDILT PDXDC1 PDZRN4 PEAK1 PEPD PGM1 PGRMC2 PHF13 PIK3R1 PITPNM2 PKHD1 PKLR PLCB3 PLEKHA1 PLEKHF2 PLEKHH2 PLEKHM3 PLXND1 PM20D1 PML PNPLA3 POLR1D PPARG PPFIBP1 PPP2R2A PPP2R3A PPP4R3A PRAG1 PRC1 PRICKLE1 PROX1 PSAT1 PTEN PTGFRN PTPN9 PURG PXMP4 QKI QSER1 RABEP2 RAI1 RALY RASA1 RASEF RASGRP1 RBM6 RBMS1 REEP3 RELN REV3L RFT1 RFX3 RGS17 RMC1 RNF6 ROBO2 RORA RPEL1 RPS10-NUDT3 RPS6KA1 RPS6KC1 RRAS2 RREB1 RSPO3 RTEL1 SBF2 SCD5 SCN2A SCYL1 SEC16B SEPTIN9 SETD5 SFRP1 SGCZ SGIP1 SH3YL1 SHQ1 SHROOM3 SIPA1 SLC12A8 SLC22A3 SLC2A2 SLC30A10 SLC30A8 SLC39A11 SLC39A4 SLC7A7 SLC9B1 SLCO4A1 SLCO4C1 SLIT2 SLX4 SMAD3 SMARCAD1 SMARCC1 SORBS2 SPATA18 SPHKAP SPPL3 SPRED2 SPRY2 SRGAP2 SSR1 ST6GAL1 STK11 STRBP STX12 SUGCT SYN2 SYT10 TBC1D16 TBL1XR1 TCF12 TCF4 TCF7L2 TENT5C TET1 TET2 TFAP2B TFRC THADA TLE1 TLE4 TM4SF4 TM6SF2 TMEM106B TMEM154 TMEM18 TP53INP1 TRA2A TRAF3 TRANK1 TRHR TRIM66 TRPS1 TSHZ2 TSHZ3 TSKU TSPAN8 TTN UBE2E2 UBE2E3 UBE3C UGT1A8 UGT3A2 UHRF1 UNC5C UNC5CL USP44 VEGFA VGLL3 VPS53 VTI1A WBP1L WDR11 WDR7 WFS1 WSCD2 XKR6 XRRA1 YPEL2 YWHAH ZBTB20 ZBTB38 ZBTB46 ZC3H4 ZEB2 ZFP36L2 ZFP64 ZHX3 ZMIZ1 ZNF236 ZNF268 ZNF641 ZNF664 ZNF664-RFLNA ZNF799 ZNHIT3 ZNRF3 ZZEF1
Column: media-1.xlsx-S5-Unnamed_2
Caption: expanded our set of input T2D GWAS to include those participants with non-European ancestry (**Supplementary Table 1**)

Genes (154): ABCB10 ABCC8 ABO ADCY5 ANK1 ANKH ANKRD31 ANKRD55 AP3S2 ARAP1 ARHGAP19 ARID5B ASAH1 ASCL2 ATXN7 AUTS2 BBIP1 BCL2 BDNF BRAF C2CD4A CALCR CAMK1D CAMK2B CASR CCDC9B CCND2 CDC123 CDKAL1 CEBPB CENPW CLEC14A CMIP COBLL1 DGKB DGKD DMRT2 DMRTA1 E2F3 ECT2L EFR3A EML2 ENPP3 EPC2 ETS1 ETV1 EXOC6 FAF1 FGFR1 FGFR2 FGFR4 FTO GCC1 GCKR GLIS3 GLP1R GNAS GNPDA2 GP2 GPSM1 GRM8 HERC2 HHEX HIVEP2 HMG20A HMGA2 HNF1A HNF1B HNF4A IDE IGF2BP2 IL17REL INSR ITGA1 JADE2 JPH1 KCNB2 KCNK16 KCNQ1 KCNU1 KL KLHL42 KSR2 LAMA1 LRRC74A MACF1 MAST2 MC4R MOB1B MTNR1B MYL7 NEUROG3 NF1 NFATC2 NKX6-3 NRBF2 NUS1 NYNRIN OSBPL5 P2RY1 PCSK1 PELO PEPD PGM1 PITPNC1 PKD1L3 PLEKHA1 PRC1 PROX1 PTCH1 PTEN RAMP2 RASGRP1 RBM19 RGMA RNF6 RREB1 RSPO3 SEC16B SIN3A SIX3 SLC12A8 SLC16A11 SLC1A2 SLC2A2 SLC30A8 SLX4 SMIM29 SPRY2 ST6GAL1 SYMPK TCF7L2 TFAP2B TLE1 TLE4 TMEM154 TMEM18 TP53INP1 TRAF3 TRIB1 TSEN15 TSPAN15 TSPAN8 UBE2E2 UBE3C USP48 WDR11 WFS1 WNT7B WSCD2 ZBTB20 ZMIZ1 ZNF703 ZZEF1
Column: media-1.xlsx-S6-Unnamed_2
Caption: expanded our set of input T2D GWAS to include those participants with non-European ancestry (**Supplementary Table 1**)

Genes (70): ADCY5 ALG10B ALX1 ANKRD55 BCL6 BDH1 C6orf118 CDKAL1 CHD9 CRLF3 CYRIA DDX31 DGKB DNAJC14 DROSHA E2F7 ETS2 FAF1 FIGNL2 FTO GATA4 GCK GLP1R GRB10 GRIK4 HECW1 HES1 HMGA2 HOXC13 HSPH1 IGF2BP2 IL1RAP JARID2 JAZF1 KBTBD12 KCNC2 KCNMB4 KCNN2 KCNQ1 KIF5A LIN7A MBNL2 NKX6-3 OR10A7 OR51E2 PDZRN4 PIGP POM121L12 PPFIA2 PPP1R3A PSPH PTCRA PTPRQ RHOU ROBO2 RXYLT1 SGCZ SORL1 SPTA1 SUGCT SYT10 TAFA2 TANC1 TCF7L2 TH TMT1B UBE3C ZC3H11D ZNF12 ZNF280D
Column: media-1.xlsx-S7-Unnamed_2
Caption: expanded our set of input T2D GWAS to include those participants with non-European ancestry (**Supplementary Table 1**)

Genes (50): ADGRL2 AFAP1L2 AKIRIN2 C4orf33 CCND2 CDC123 CDKN1C CMYA5 COL1A2 CWF19L2 DEPDC5 EMX2 FBXW7 FTO GPR63 GUCA1A IGF2BP2 JAZF1 KCNQ1 KCTD1 KLF14 KRTAP5-11 LINGO2 MACROH2A2 MAEA MAP3K1 MEGF6 OXGR1 PCGF3 PDGFC PDGFRA PLEKHH1 PLPP4 PTPRD RAB11FIP2 ROR2 SFRP2 SLC16A11 SPRY2 SUN1 TACC2 TCF7L2 TET2 TEX29 TRIM5 TRIM69 WDR11 WWOX ZFPM2 ZMIZ1
Column: media-1.xlsx-S8-Unnamed_2
Caption: expanded our set of input T2D GWAS to include those participants with non-European ancestry (**Supplementary Table 1**)

Paper: PMC10557820
